Paper: PMC1557757
Gene lists read by software from the paper's tables and supplementary files (Rummagene). Names were converted to human gene symbols, whatever the organism studied; row order is not kept.

Column: gb-2006-7-3-r19-S9.xls-Graudens_AdditionalDataFile9-Unnamed_3
Caption: genes. Additional data file 5 is the gene expression matrix of the significant node NODE51**9**  Additional data file 9A spreadsheet file including Q-PCR analysis collected for additional genes representative of key biological processes  Click here for file
Genes (12): ABCG2, CCNA2, CCNB1, CCNE1, CD44, CDK1, CDK2, CDK4, CDKN2A, LAMA3, MMP14, ORC1

Column: gb-2006-7-3-r19-S4.xls-Graudens_AdditionalDataFile4-Symbol
Caption: file 3 is a spreadsheet file including the statistical power simulations. Additional data file **4**  Additional data file 4A spreadsheet file including descriptive statistics and annotation of differentially expressed genes  Click here for file
Genes (619): AAR2, ABAT, ABCA2, ABCB1, ABCC1, ABCC5, ABHD6, ABL1, ACADVL, ACLY, ACTC1, ACTR1A, ACVRL1, ACY1, ADAM19, ADCY2, ADH1B, ADISSP, AGPAT3, AGRN, AHR, AK3, AKR1C1, AKR1C3, ALAS1, ALDH1A1, ALDH3A1, ALDH4A1, ALDOB, AMOTL2, ANGPTL7, ANXA5, AP3S1, APCS, APOC2, APOL1, ARAP3, AREG, ARHGDIB, ARHGEF5, ARL4A, ARL4C, ARMCX1, ASF1B, ASNS, ASS1, ATOSB, ATP11A, ATP1A3, ATP1B1, ATP6V1G1, ATPAF2, AURKA, AURKB, AZGP1, BCAS2, BCL3, BCL6, BCORL1, BDH1, BGN, BHMT, BIRC5, BLVRA, BMERB1, BNC2, BRD9, BTK, C1S, C2, C3, C4BPB, C8B, CA12, CAP1, CAPNS1, CARD19, CASP1, CBS, CCN1, CCND2, CCNE2, CD38, CD53, CDC20, CDC45, CDCA3, CDCA5, CDIN1, CDIP1, CDK18, CDK7, CDKN1A, CDKN1C, CDKN2D, CEBPB, CEP55, CERCAM, CERS4, CFB, CHEK1, CHEK2, CHGA, CHGB, CHMP1B, CKB, CKS1B, CLDN10, CLSTN2, CNNM2, CNOT11, CNTFR, COL11A1, COL17A1, COL2A1, COL4A2, COL6A1, COL6A2, COPE, COX4I1, COX7C, CPAP, CRADD, CRIP1, CRIPTO, CRMP1, CRYM, CSRP1, CST1, CX3CL1, CXCR2, CXXC5, CYB5R1, CYFIP2, CYP1B1, CYP2C8, DAB2, DAD1, DBN1, DCN, DDC, DDIT4, DDR2, DDX11, DENND5A, DGCR8, DHCR7, DHX37, DIRAS2, DLX1, DNAJB2, DNAJC15, DNASE2, DNMT3L, DOK3, DOLK, DPP4, DPYSL2, DRD2, DSTN, DTX1, DUSP4, DUSP6, ECHDC3, ECI2, ECM1, ECT2, EFEMP2, EGLN3, EGR1, EIF1AY, ELK3, EMILIN1, ENG, ENO2, EPAS1, EPO, F10, F2R, FA2H, FAF2, FAH, FAM110A, FAP, FASTK, FAXDC2, FDFT1, FERMT2, FGB, FGFBP1, FGFR1, FGFR2, FGL1, FHIP2B, FKBP4, FLT1, FOS, FOSB, FOXK2, FOXM1, FSD1, FSTL1, FTL, FURIN, GABARAPL1, GABRA4, GAL, GCG, GDF15, GDI1, GGCX, GIPC1, GJA5, GLG1, GLO1, GLUL, GOLGA4, GOT1, GPR162, GPRIN2, GPSM1, GPX1, GPX3, GRIA4, GRK5, GRN, GSTA2, GSTM3, GSTM4, GSTT1, GSTZ1, GTF2H1, GTF2H2, GUCY1A1, GUCY1B1, GYPA, H2AC18, H2BC21, H4C5, H4C8, HADH, HADHB, HBG1, HMGB2, HMGCS1, HMMR, HNRNPAB, HOXA1, HOXB5, HOXB7, HOXD3, HP, HPX, HRK, HSD11B1, HSD17B2, HSPA1A, HSPE1, HTR3A, HUS1, IFNGR2, IGFBP4, IGFBP6, IGFBP7, IGSF8, IL1RN, IL2RB, IL7, IMPA1, INHBA, INHBE, ITGB2, ITIH3, IVD, JKAMP, KCNG4, KCNS3, KCTD15, KHK, KIAA0040, KIF13A, KIF1A, KIF20B, KIF2C, KIF4A, KLC1, KLF13, KLHDC3, KLK1, KMT2A, LAMA2, LAMB1, LBP, LCN2, LDHB, LITAF, LMCD1, LMNB2, LMO2, LOXL2, LPL, LPXN, LRRC8D, LSM4, LTBP4, LTF, LUM, LXN, LYN, MAD2L1, MAP3K20, MAPK12, MAPK8, MAPK9, MARCHF3, MB, MBD3, MBL2, MCM6, MCM7, MCTS1, MEIS2, MFAP1, MGAT5B, MGP, MGST1, MIA, MICAL1, MICALL1, MKKS, MLF1, MLPH, MMP1, MMP11, MMP3, MMP7, MNAT1, MPDU1, MPG, MPP1, MRPL45, MRPS10, MSH5, MSH6, MSLN, MSX2, MT1H, MTA1, MTA3, MTHFD1, MVD, MYBPC1, MYC, MYEOV, MYH7B, MYL9, MYOF, N4BP3, NAV1, NCALD, NDC80, NDRG1, NDRG4, NEK9, NET1, NEU1, NFKB1, NIPSNAP3A, NLRP2, NNMT, NOL6, NR4A2, NRAP, NRIP3, NSUN5, NTRK3, NUDT11, NUDT6, NUP88, NXT1, OCLN, OLFML2A, ORM1, P2RX5, P2RY11, P3H3, PACSIN3, PAGE5, PAICS, PC, PCDHGC3, PCED1A, PCK2, PCNA, PCOLCE, PDCD6IP, PDGFRL, PDHB, PDXK, PDXP, PEA15, PECAM1, PF4, PFN2, PHGDH, PHLDB1, PIAS3, PIGC, PIM1, PIP4P1, PLA2G2A, PLAAT3, PLAT, PLCB4, PLCG2, PLEKHO1, PLGLB1, PLIN2, PLK1, PLK3, PLP1, PLPPR2, PLTP, PLXNA2, PNMA1, POLG2, PPAT, PPCDC, PPM1F, PPP1R3C, PPP2CA, PPP3CB, PPP3CC, PRAME, PRC1, PRELID1, PREX1, PRG2, PRKACB, PRKCD, PRKCG, PRKCZ, PRKDC, PRMT2, PRRC2B, PSAT1, PSEN1, PSG9, PSMA3, PSMB2, PTEN, PTGS1, PTGS2, PTK2, PTMS, PTP4A3, PTPRD, PTPRG, PTPRN, PTTG1IP, PWP2, PXDN, RAB31, RAB3A, RAD51, RAD51AP1, RAD54L, RANBP1, RASA1, RCAN1, RECQL4, RELA, RERG, RFTN1, RGS16, RGS2, RHOA, RHOB, RHOC, RIBC2, RNF166, RNF38, RPL3, RPL37, RPLP1, RPP25, RRAD, RRAGD, RRM2, RRS1, RTN1, RYR1, S100A4, S100A8, SAA1, SACK1D, SAT1, SCG3, SCNN1A, SDF2L1, SEC11A, SELE, SELENOO, SEMG1, SERPINA5, SERPINF1, SERPINF2, SERPING1, SESN2, SFMBT1, SFXN3, SGO2, SH3BP5, SHC1, SIRT2, SLC16A7, SLC2A2, SLC35F5, SLC37A4, SLC38A5, SLC39A14, SLC43A1, SLC43A3, SLC5A6, SLCO1B1, SLX9, SMAD4, SMG7, SMO, SNRPA, SNRPN, SNU13, SORD, SOSTDC1, SPAG5, SPARC, SPHK1, SPP1, SPTLC3, SQSTM1, SRD5A1, SSR1, ST13, ST14, ST6GALNAC4, ST6GALNAC6, STAT1, STC2, STRADB, SULF1, SULT1B1, SYK, SYTL1, TAGLN, TAP2, TBCD, TCEAL9, TEAD2, TERF2IP, TEX101, TFRC, TGDS, TGFB1I1, TGFBI, TGFBR3, TGIF2, THBD, THBS3, THOC1, THY1, TICAM1, TIMP1, TIMP2, TK1, TLCD3A, TMEM9, TMPRSS4, TMSB4X, TMX4, TNC, TNFRSF12A, TNFSF10, TNNT1, TOP2B, TP53, TPCN1, TPRN, TPX2, TRIAP1, TRIP13, TRIP6, TRPM1, TSC22D1, TSPAN1, TTK, TTR, TUBB6, TYMS, U2AF1, UBE2V1, UBOX5, UNG, URM1, VCAN, VILL, VPS28, VPS33B, VTN, WDR12, WFS1, WNT5B, XRN2, YARS1, ZNF133, ZNF134, ZNF256, ZNF331, ZNF655, ZNF71

Column: gb-2006-7-3-r19.nxml--Symbol
Caption: genes, with very small variances (accounting for less than one threshold cycle (Ct); Table **2**  Validation of microarray gene expression dataFully validated genesCHEK1*CHEK2*COL4A2COL6A1COL6A2FOSHRASLS3LAMB1MMP11PEA15RAD51RECQL4*RERGRRAGDSERPINF1TGFBITP53BCL2E2F4ITGB6RAD52TOP1Validated genesCASP1MAD2L1False discoveriesABCA2ABL1*TOP2BCES2JUNTGFB1
Genes (30): ABCA2, ABL1, BCL2, CASP1, CES2, CHEK1, CHEK2, COL4A2, COL6A1, COL6A2, E2F4, FOS, ITGB6, JUN, LAMB1, MAD2L1, MMP11, PEA15, PLAAT3, RAD51, RAD52, RECQL4, RERG, RRAGD, SERPINF1, TGFB1, TGFBI, TOP1, TOP2B, TP53
